Paper: PMC13809578
Gene lists read by software from the paper's tables and supplementary files (Rummagene). Names were converted to human gene symbols, whatever the organism studied; row order is not kept.

Column: DataSheet1.docx-7-Gene
Genes (14): SREBF1, RAP1A, DISC1, DMAP1, CBL, RPGR, F8, RBL2, EP300, HSPA8, PER1, GORASP2, YY1, PLXNB2
